Gene lists read by software from the paper's tables and supplementary files (Rummagene). Names were converted to human gene symbols, whatever the organism studied; row order is not kept.

Genes (799): AASS, ABCA1, ABCA12, ABCC1, ABCC3, ABCC5, ABHD2, ABLIM1, ABRAXAS1, ABTB2, ACAA1, ACAD8, ACO2, ACOT9, ACSL3, ACTG2, ACY3, ADAM19, ADAMTS12, ADAMTS5, ADAMTS8, ADARB2, ADAT2, ADGRL3, AFF3, AGR2, AHNAK, AKT1, ALAS2, ALDH4A1, ALG12, ALG2, ALPK2, ALX4, AMDHD1, AMIGO2, ANAPC11, ANGPT2, ANGPTL2, ANKFY1, ANKH, ANKRD13A, ANKRD16, ANKRD37, ANKRD54, ANKRD66, ANXA2, AP4E1, APLF, APPBP2, AQP12B, AR, ARF4, ARHGAP20, ARHGAP22, ARHGAP26, ARK2C, ARMC12, ARPC1B, ARRDC4, ASIP, ASZ1, ATAD2, ATG13, ATG4D, ATP1A1, ATP2B1, ATP2B2, ATP5ME, AZGP1, B2M, B3GALNT2, B3GNT2, B3GNT6, B4GALT1, BBC3, BCAP31, BCAR1, BCL11A, BCL2L1, BHLHA15, BICD2, BMP7, BMPR1A, BMX, C1QTNF6, CABLES1, CACNB2, CALML5, CAMK2N1, CAMKK2, CARMIL1, CBLL1, CC2D1B, CC2D2A, CCDC141, CCDC160, CCDC83, CCNG2, CCNYL1, CD72, CD74, CD8A, CDC14A, CDC14B, CDC42EP3, CDH26, CDHR1, CDK18, CDK6, CDKN2B, CDON, CDYL2, CEBPD, CENPN, CEP68, CERT1, CHKA, CHPF, CHRM3, CHRM5, CHRNA2, CHRNA4, CHST1, CHST2, CLEC3A, CLGN, CLN8, CLTB, CMBL, CMC2, CMTM6, CNKSR3, COL12A1, COL4A3, COL5A2, COLEC12, COPE, COX6B1, COX6C, CPA6, CRELD2, CRY1, CSGALNACT1, CSRNP1, CSRNP3, CSRP2, CST3, CTNNA1, CTNNA2, CTNNA3, CTSG, CYB561D2, CYBRD1, CYP2U1, CYP4F22, CYTH1, CYTH3, DAB1, DACH1, DAPK2, DBI, DCAF8, DCXR, DDC, DDIT4, DENND1C, DHCR24, DHCR7, DIMT1, DIS3L, DLGAP2, DLL3, DLX2, DNAJB1, DNAJB11, DNAJB2, DNAJB5, DNAJB9, DNAJC3, DNASE2B, DNM1L, DOCK10, DOCK8, DOK1, DPY19L4, DSEL, DTX4, DYNLL2, EDEM1, EEF2K, EFCAB11, EFCAB5, ELAVL3, ELF2, ELK3, ELL2, ELMO1, ELOVL2, ELOVL5, ELOVL7, EMB, EMILIN2, EMP1, EMX1, ENO1, ENTREP1, EPHA7, EPHA8, EPN2, ERN1, ERRFI1, ERVMER34-1, EVC, EVX1, EXOC8, EXPH5, F2R, F2RL1, F5, FADS1, FADS3, FAM131C, FAM13C, FAM161A, FAM184B, FAM216A, FAM221B, FAM3A, FAM43B, FANCF, FERMT1, FFAR2, FGD3, FGD4, FHL1, FICD, FKBP8, FKTN, FLII, FLT3, FN1, FNBP1L, FOS, FOXN1, FOXN4, FOXQ1, FREM2, FRK, FRYL, FZD1, FZD3, FZD5, FZD8, GAB3, GABRA5, GADD45A, GADD45G, GAS2L1, GBA2, GBF1, GHRHR, GIMAP2, GIMAP6, GLB1L3, GLIS2, GLIS3, GLS2, GLUD2, GNA12, GNB4, GNE, GORASP1, GOT1, GPAT4, GPCPD1, GPR137C, GPR149, GPR85, GPS1, GPT2, GREB1, GRHL1, GRHL2, GRIP2, GRM4, GSC, GSKIP, GTF3C6, GTPBP2, H1-5, HEG1, HERPUD1, HID1, HK1, HLA-DRA, HMGXB3, HOXC12, HRH2, HRH3, HS1BP3, HSD17B2, HSPA5, HYOU1, IDI1, IGF1, IGF1R, IGFBP5, IGSF8, IL12A, IL17RD, IL1RN, IL27RA, IMPDH1, INIP, INPP5D, INTS10, INTS6, IPPK, IQCB1, IRAK3, ITGA2, ITGAV, ITLN2, ITPR1, JMJD6, KCNK15, KCNK5, KCNMA1, KCNU1, KCTD3, KIAA0232, KIF21A, KL, KLF10, KLF15, KLF4, KLF5, KLHDC8A, KLHL29, KLHL32, KLHL36, KLK2, KMT5A, KRT18, KRT8, KRTCAP2, KSR2, LAGE3, LAMA1, LAMC1, LAPTM5, LAT2, LDLR, LGALS3, LGALS8, LGI2, LGR6, LHX9, LIF, LIN7B, LIPA, LIX1, LMNTD1, LMO4, LNX1, LOC102724197, LOX, LPAR3, LPCAT4, LRCH1, LRIG1, LRIG3, LRRC31, LRRC4C, LRRN1, LRRTM3, LRTM2, LUM, MAF, MAK, MAN2B2, MAP2K4, MAP7D1, MAP7D3, MAP9, MAPK6, MAPK7, MAPRE2, MAST1, MBNL2, MBOAT1, MBOAT2, MCAM, MCFD2, MEA1, MECOM, MEGF11, MEP1A, MET, MEX3A, MFSD2A, MGAT2, MGAT4A, MIB1, MICAL1, MICB, MID1, MIGA2, MKLN1, MLPH, MMAA, MOGAT2, MPC2, MPO, MPZL1, MRFAP1, MRPS12, MRPS18A, MS4A4E, MTCL1, MTM1, MTMR2, MTMR9, MTOR, MXI1, MYB, MYC, MYH10, MYH9, MYO16, N4BP3, NAALAD2, NABP1, NARF, NAT1, NCAPD3, NDFIP2, NDP, NDRG1, NDUFAF3, NDUFB7, NDUFS7, NECTIN3, NFATC4, NFE2, NFKB1, NFKBIA, NGB, NHERF2, NIPSNAP3B, NKX6-1, NNMT, NOP58, NOS1, NPPC, NR1D1, NR4A1, NRG2, NRG3, NSDHL, NTAQ1, NUDT4, OAF, ODC1, OLAH, OPRK1, OR10H1, OR5B2, ORC5, ORMDL2, OSBP, OSR2, OTULIN, P4HA2, PAF1, PALB2, PALS1, PAQR4, PARK7, PATZ1, PAX1, PAX8, PCDH1, PCED1B, PCTP, PCYT2, PDE12, PDIA4, PDLIM4, PEA15, PER1, PEX10, PFKFB2, PGF, PGM3, PGR, PHF8, PHLPP2, PHOSPHO1, PIGZ, PIK3R1, PIM3, PIWIL2, PLA2G2A, PLA2G2F, PLA2G4E, PLAT, PLCB2, PLCL1, PLEKHB2, PLEKHS1, PLP1, PLPPR4, PMEPA1, PNLIP, PNLIPRP3, PNPLA8, POGLUT3, POLR1D, POLR1G, POLR2M, POLR3E, POP1, POR, PPM1K, PPP1R15B, PPP2CB, PPP2R5B, PRAC1, PRAG1, PRDM4, PREB, PRKCA, PRKG2, PROP1, PRR3, PRRG4, PSEN1, PSMA7, PSMB4, PSMD1, PSMD8, PSORS1C1, PTGER2, PTPRM, PWWP3B, PYM1, RAB20, RAB42, RALY, RAMAC, RAP1A, RAP2B, RASA4B, RASD1, RASGEF1C, RBM24, REEP1, REEP5, REG4, REXO2, RGMA, RGS10, RHBDD2, RHBDF1, RHOBTB2, RHOBTB3, RHOU, RIPK4, RIPOR3, RNF14, RNF41, RNH1, ROMO1, RPGRIP1L, RPL31, RPS26, RRBP1, RREB1, RSL1D1, RTN4RL1, RUFY4, RUNX1, RUNX3, RUVBL1, RYR3, SALL4, SAMD4A, SAP30, SASH1, SAT1, SATB1, SCAP, SDC4, SDF2L1, SDK1, SDR9C7, SEC11C, SEC13, SEC24B, SEC24D, SELENOK, SEMA3C, SERF2, SERINC2, SERINC3, SERP1, SERPINI1, SERTAD1, SERTAD3, SESN3, SETX, SEZ6, SGK1, SHH, SHROOM3, SIM2, SIRT7, SIX1, SIX2, SKA3, SLAMF9, SLC16A3, SLC16A6, SLC17A4, SLC22A23, SLC22A4, SLC25A25, SLC25A26, SLC26A2, SLC26A3, SLC2A1, SLC2A14, SLC2A5, SLC2A7, SLC30A1, SLC30A10, SLC31A2, SLC35F2, SLC35F3, SLC35G5, SLC38A12, SLC38A4, SLC3A1, SLC41A1, SLC46A1, SLC4A1, SLC52A2, SLC6A11, SLC6A4, SLC7A11, SLCO3A1, SLIRP, SLITRK3, SLITRK6, SMAD1, SMAD3, SMCO4, SMOC1, SMPD2, SMS, SMURF1, SNAI2, SNCB, SND1, SNTB1, SNTG2, SNTN, SNX25, SOBP, SOCS2, SPCS3, SPNS2, SPOCK1, SPTLC3, SRPRA, SSR2, SSR4, ST3GAL1, ST6GALNAC1, ST7, STARD4, STC1, STING1, STK17B, STK39, STXBP6, SUCO, SULF1, SURF4, SV2A, SWT1, SYK, SYNJ1, SYT6, TACC2, TAF4B, TARS1, TBC1D8, TCAF1, TCAF2, TDP1, TES, TESK1, TESPA1, TFAP4, TFEB, TG, TGM2, TGM3, TGM6, THRB, THSD7A, THYN1, TIGD1, TIGD6, TINAGL1, TIPARP, TM4SF18, TMCC3, TMEM100, TMEM117, TMEM170B, TMEM176B, TMEM238L, TMEM39A, TMEM54, TMEM63C, TMEM79, TMPRSS2, TMTC2, TNFAIP3, TNFAIP8, TNFRSF21, TNFSF15, TNIP2, TOB2, TOX3, TP53I11, TP53INP1, TRAFD1, TRERF1, TRIB1, TRIM22, TRIM36, TRIM45, TRIM68, TRNT1, TRPM2, TRPV4, TSC22D1, TSEN2, TTN, TUBA3D, TUBA3E, TUBG1, TUT7, TWIST1, TXNIP, UBC, UBE2G1, UBP1, UGT2B11, UGT2B28, UMODL1, UNC5C, UNC5CL, USP35, VEGFA, VMP1, VPS51, VPS9D1, WDFY2, WDFY3, WDR13, WDR35, WFS1, WIPI1, WNT10B, WNT2, WNT2B, ZBTB1, ZBTB7C, ZC3H8, ZC3HAV1, ZFAND3, ZFHX3, ZFP36L1, ZHX3, ZIC2, ZIC5, ZMIZ1, ZNF385B, ZNF552, ZNF609, ZNF652, ZNF883, ZYG11A
Column: NIHMS954411-supplement-2.xlsx-Supp_Tab1_ARG_list-Unnamed_1
Caption: repressed in VCaP and LNCaP at both time points (Fig. 1a, Supplementary Fig. 1b–c, **Supplementary Table 1**)

Paper: PMC5980762
